Paper: PMC7367657
Source: Rummagene, which extracts columns of genes from supplementary tables. Genes are given as human symbols even where the study used another organism, and not in the table's order.

Column: oncotarget-11-2686-s002.xlsx-Sheet1-Unnamed_2
Genes (90): ACSL3, AFF1, AKAP9, AKT3, ANK1, AR, ARHGAP26, ARHGAP5, ASPSCR1, ASXL2, ATM, B2M, BAZ1A, BCL11B, BCR, BRIP1, BTG1, CARD11, CCND3, CDC73, CSMD3, CTNND2, DCC, DNMT3A, EPHA3, ERC1, ERG, ETV6, FAM135B, FAT1, FGFR1, FGFR2, FLI1, FLT3, FNBP1, FOXP1, GPC3, GPC5, GPHN, HIP1, HOXC11, IDH2, IL21R, JAK2, JAZF1, KMT2C, LIFR, LRP1B, MAML2, MECOM, MITF, MLH1, MSN, NBN, NCOA2, NCOR2, NONO, NRG1, NSD3, NUP98, PAX7, PDGFRA, PPFIBP1, PRDM2, PRKCB, PTCH1, PTPN13, PTPRC, PTPRD, PTPRT, RABEP1, RAD51B, RGS7, ROBO2, SETBP1, SETD2, SGK1, SKI, SLC34A2, SND1, SPECC1, SRGAP3, SS18, STAT5B, SYK, TCF7L2, USP8, WNK2, ZBTB16, ZFHX3
